Paper: PMC11963634
Source: Rummagene, which extracts columns of genes from supplementary tables. Genes are given as human symbols even where the study used another organism, and not in the table's order.

Column: 13058_2025_1997_MOESM1_ESM.docx-0-marker; 13058_2025_1997_MOESM2_ESM.xlsx-Tabelle1-marker
Genes (8): CCR4 CXCR3 PTGDR2 PECAM1 CD4 IL7R CD8A SELL
